Paper: PMC5131845
Gene lists read by software from the paper's tables and supplementary files (Rummagene). Names were converted to human gene symbols, whatever the organism studied; row order is not kept.

Column: NIHMS69808-supplement-Supplementary_table_5.xlsx-Sheet1-Unnamed_3
Caption: at 6p21.32 (Supplementary Table 4). Twenty-six variants were associated (P < 5x10–8) with OC (**Supplementary Table 5**)
Genes (5): ADH1B, CDKN2A, CLPTM1L, GPN1, LAMC3

Column: NIHMS69808-supplement-Supplementary_table_10.xlsx-Sheet1-Unnamed_3
Caption: genomic locations outside the HLA region showed promising associations (P < 5x10–6) with OPC (**Supplementary Table 10**)
Genes (9): ABTB3, ADCY2, ADH1C, CSGALNACT1, KCNC4, KCNE4, LHPP, TENM3, WDFY3

Column: NIHMS69808-supplement-Supplementary_table_4.xlsx-Sheet1-Unnamed_3
Caption: with rs79767424 (5p14.3), rs1229984 (4q23), rs201982221 (10q26.13), rs1453414 (11p15.4) and 123 SNPs at 6p21.32 (**Supplementary Table 4**)
Genes (6): ADH1B, ADH1C, HLA-DQA1, HLA-DQB1, LHPP, OR52N2

Column: NIHMS69808-supplement-Supplementary_tables_2-3__12-23.docx-2-eQTL_Gene
Caption: (Supplementary Table 1) were genotyped using the Illumina OncoArray and after stringent quality-control steps (**Supplementary Table 2**)
Genes (6): AIF1L, FNDC4, GCKR, NRBP1, SNX17, TERT

Column: NIHMS69808-supplement-Supplementary_tables_2-3__12-23.docx-4-Unnamed_2
Caption: (Supplementary Table 1) were genotyped using the Illumina OncoArray and after stringent quality-control steps (**Supplementary Table 2**)
Genes (7): CDKN2A, CLPTM1L, HLA-DQA1, HLA-DRB1, LAMC3, MICB, SPATA31H1

Column: NIHMS69808-supplement-Supplementary_tables_2-3__12-23.docx-5-Gene
Caption: (Supplementary Table 1) were genotyped using the Illumina OncoArray and after stringent quality-control steps (**Supplementary Table 2**)
Genes (8): CDKN2A, CLPTM1L, FAM227B, HLA-DQA1, LAMC3, MICB, OR52N4, SPATA31H1

Column: NIHMS69808-supplement-Supplementary_table_8.xlsx-Sheet1-Unnamed_3
Genes (11): AIF1, CLPTM1L, GPN1, HLA-DQA1, HLA-DQB1, LAMC3, LHPP, MICB, SPATA31H1, TERT, ZNF512
